Paper: PMC9082857
Source: Rummagene, which extracts columns of genes from supplementary tables. Genes are given as human symbols even where the study used another organism, and not in the table's order.

Column: 40478_2022_Article_1370.nxml--Antibody
Caption: A summary of the antibodies used in this study is displayed in Table **2**  List of antibodies used in the studyAT84G8H2AXALDH1L1GFAPOlig2IBA1CD68HLA-DRTMEM119P2RY12AntibodyγH2AX
Genes (7): GFAP, ALDH1L1, AIF1, P2RY12, TMEM119, CD68, H2AX
